Source: Rummagene, which extracts columns of genes from supplementary tables. Genes are given as human symbols even where the study used another organism, and not in the table's order.

Genes (32): AKT1, AURKA, CDC25C, CXCR4, EGLN1, ESR2, HIF1A, IL1B, KDR, MAPK1, MAPK14, MAPK3, MDM2, MME, MMP1, MMP8, MMP9, NFE2L2, NOS2, NOS3, PGF, PIK3CA, PIK3CB, PIK3CD, PIK3CG, PPARG, PTPN1, SELL, SLC5A2, TLR4, TLR9, TNF
Column: v1.xml-Table_1-Display_name

Paper: PMC13592754
